Paper: PMC12731092
Gene lists read by software from the paper's tables and supplementary files (Rummagene). Names were converted to human gene symbols, whatever the organism studied; row order is not kept.

Column: biomedicines-13-02988.nxml-Table_2-Gene
Genes (5): COMT, CYP17A1, ESR1, PGR, HOXA10
